Paper: PMC9324454
Gene lists read by software from the paper's tables and supplementary files (Rummagene). Names were converted to human gene symbols, whatever the organism studied; row order is not kept.

Column: ijms-23-07862.nxml--Episignature_Abbreviation
Caption: histone modification, e.g., CREBBP in Rubinstein–Taybi syndrome [86] and NSD1 in Sotos syndrome [87] (**Table 2**)  Common CNV disorders including the candidate genes involved in the clinical phenotype (where applicable), and genes contained within with reported epigenetic machinery roles-NSD2NSD1EHMT1CREBBPRAI1KANSL1SHANK3
Genes (37): ATRX BRWD3 CDKN1C CHD2 CHD8 CREBBP DIP2B DNMT1 DNMT3A EP300 FAM50A H1-4 KANSL1 KAT6A KAT6B KDM2B KDM4B KDM5C KMT2A KMT2B KMT5B NSD2 PHF6 PQBP1 SETD1B SETD2 SETD5 SMS SOX11 SRCAP TBX1 TET3 UBE2A UBE3B YARS2 YY1 ZNF711

Column: ijms-23-07862.nxml--Underlying_Gene_s_or_Region
Genes (42): ADNP ATRX BRWD3 CHD2 CHD7 CHD8 CREBBP DIP2B DNMT1 DNMT3A DNMT3B EHMT1 EP300 FAM50A FMR1 H1-4 KANSL1 KAT6A KAT6B KDM2B KDM4B KDM5C KMT2A KMT2B KMT5B NSD1 PHF6 PQBP1 SETD1B SETD2 SETD5 SMARCA2 SMARCA4 SMS SOX11 SRCAP TET3 UBE2A UBE3A YARS2 YY1 ZNF711

Column: ijms-23-07862.nxml--Candidate_Gene
Genes (7): CREBBP EHMT1 KANSL1 NSD1 NSD2 RAI1 SHANK3
